Paper: PMC13614542
Source: Rummagene, which extracts columns of genes from supplementary tables. Genes are given as human symbols even where the study used another organism, and not in the table's order.

Column: pone.0349692.s001.docx-2-Gene
Genes (10): ARG1 C1QA CEACAM6 CLEC4C DACT1 IL10 KIR2DS4 LTF MRPL51 OLFM4

Column: pone.0349692.s002.xlsx-Death_pathway_long-Gene
Genes (134): ACSL3 ACSL4 AIFM1 AIM2 ALOX5 APAF1 ARG1 ATG5 ATG7 ATP7A ATP7B BAX BCL2 BECN1 BIRC2 BIRC3 BNIP3 CASP1 CASP3 CASP4 CASP5 CASP8 CASP9 CD14 CD177 CD274 CDKN2A CEACAM8 CISD1 CTLA4 CXCL1 CXCL8 CYCS CYLD DBT DIABLO DLAT DLD DNM1L DPP4 ENDOG FADD FANCD2 FDX1 FOXP3 FTH1 FTL FUNDC1 GLS GLS2 GPX4 GSDMD HMGB1 HMOX1 HSPB1 HTRA2 IL10 IL18 IL1B IL1RN LIAS LIPT1 LPCAT3 LRRK2 MFN1 MFN2 MGST1 MLKL MMP8 MMP9 MPO MT1F MT1X MT2A MTF1 MYD88 NFE2L2 NFKB1 NFKB2 NFS1 NLRC4 NLRP1 NLRP3 OLFM4 OPA1 P2RX7 PADI4 PANX1 PARK7 PARP1 PDCD1 PDHA1 PDHB PGAM5 PHKG2 PINK1 PTGS2 PYCARD RBCK1 RELA RELB RIPK1 RIPK3 RNF31 S100A12 S100A8 S100A9 SAT1 SHARPIN SLC1A5 SLC31A1 SLC3A2 SLC40A1 SLC7A11 SNCA SOCS3 SQSTM1 STAT3 STEAP3 TFRC TIGIT TLR4 TNF TNFAIP3 TNFRSF10A TNFRSF10B TNFRSF1A TP53 TRADD TRAF2 TRAF5 TXNIP ULK1 ZBP1

Column: pone.0349692.s002.xlsx-ssGSEA_signature_long-Gene
Genes (85): ACSL3 BATF CCL4 CCL5 CCR2 CCR7 CD14 CD163 CD244 CD27 CD28 CD4 CD80 CD86 CD8A CD8B CEACAM8 CISD1 CSF1R CSF3R CTLA4 CXCL10 CXCL13 CXCR1 CXCR2 ELANE ENTPD1 EOMES FCGR1A FCGR3A FCGR3B FOXP1 FOXP3 FTH1 FTL GNLY GPX4 GZMA GZMB GZMK HAVCR2 HMOX1 IDO1 IFNG IKZF2 IL1B IL2RA IL7R IRF5 ITGAM KIR2DL1 KIR3DL1 KLF2 KLRD1 LAG3 LAYN LEF1 MGST1 MMP8 MPO MRC1 NCAM1 NCR1 NFE2L2 NKG7 NOS2 PDCD1 PRF1 S100A12 S100A8 S100A9 SELL SLC40A1 SLC7A11 SOCS3 STAT1 TBX21 TCF7 THBS1 TIGIT TNF TNFRSF4 TNFRSF9 TOX VCAN

Column: pone.0349692.s002.xlsx-WGCNA_hub_genes-gene
Genes (49): ACSL1 ALOX5 ANK1 AQP9 ATP8B2 BCL11B BCL2L1 CD96 CMPK2 COX7C DENND11 DMTN EPSTI1 FBXL5 GLT1D1 GMPR HERC5 IFI44L IFI6 IFIT3 IFNGR2 ITK LY9 MX1 NRDC OAS3 PGD PLCG1 PYGL RASGRP1 RPL23 RPL27 RPL31 RPL34 RPL7 RPL9 RPS15A RPS3A RPS7 RSAD2 RTN3 SLC25A39 TAL1 TMOD1 TNS1 TRAF5 UBXN6 XAF1 YBX3

Column: pone.0349692.s002.xlsx-DEG_sig_SAP_vs_HC-Gene
Genes (1481): AASS ABCB1 ABCB4 ABCD2 ABI2 ABLIM1 ABTB3 ACAA1 ACACB ACE ACER3 ACSL1 ACSL6 ACVR1B ACVR1C ACVR2B ADAM12 ADAM22 ADAM23 ADAM28 ADAM9 ADAMTS10 ADAMTS2 ADAMTS4 ADAMTS5 ADAMTS6 ADAMTSL5 ADGRA3 ADGRE1 ADGRE2 ADGRG1 ADGRG3 ADGRG5 ADM ADORA2B AEBP1 AFF3 AGAP1 AGFG1 AGFG2 AGMAT AGPAT2 AGTPBP1 AGTRAP AIF1 AIM2 AK5 AKAP11 AKAP12 AKAP5 AKAP6 AKR1C1 ALDH1A2 ALMS1 ALOX15 ALOX5 ALOX5AP ALPK1 ALPL ALS2CL AMER1 AMIGO1 AMOT AMPH ANAPC1 ANG ANK3 ANKEF1 ANKRD22 ANKRD34B ANKS6 ANLN ANO10 ANO9 ANXA1 ANXA3 ANXA9 AP3B2 AP3S1 APBA2 APBB1 APBB2 APCDD1 APMAP APOBEC3A APOBEC3B APOBEC3D AQP10 AQP3 AQP9 ARG1 ARHGAP29 ARHGAP42 ARHGAP5 ARHGEF17 ARHGEF40 ARK2C ARL10 ARL11 ARL4C ARLN ARMCX2 ARPC1B ARPC2 ARPC3 ARRB2 ASAH1 ASAH2B ASGR1 ASGR2 ASNS ASPH ATG3 ATG9B ATM ATP10A ATP2C2 ATP5F1E ATP5ME ATP5MJ ATP5PB ATP5PF ATP6V0E1 ATP6V0E2 ATP6V1C1 ATP6V1D ATP6V1E1 ATP8A2 ATP8B2 ATP8B4 ATP9A AUTS2 AXIN2 B2M B3GALNT1 B3GALT2 B3GNT5 B3GNT7 B3GNT8 B4GALT5 BACE2 BACH2 BANK1 BASP1 BATF BAZ1A BCAS4 BCAT1 BCL11B BCL2 BCL2A1 BCL6 BCL7A BCL9L BDH1 BEND4 BEST1 BHLHE41 BICDL1 BIK BIRC3 BLK BLNK BLOC1S1 BLOC1S2 BMPR1A BMX BNC2 BOK BPI BRI3 BRIP1 BST1 BTBD10 BTBD19 BTLA BTNL8 BTNL9 C12orf42 C13orf46 C14orf132 C19orf38 C1GALT1C1 C1QA C1QB C1QC C1RL C1orf162 C2 C2orf76 C3AR1 C4BPA C5orf63 C8orf88 CA1 CA11 CA4 CACNA1E CACNA1I CACNA2D2 CAMK2D CAMK2N1 CAMK4 CAMKK2 CAMP CAP1 CAPG CAPZA1 CAPZA2 CARD11 CARD16 CARD6 CARMIL1 CARMIL2 CARNS1 CASP1 CASP4 CASP5 CBLB CC2D2B CCDC102A CCDC136 CCDC141 CCDC17 CCDC180 CCDC71L CCL28 CCN3 CCNI2 CCNJL CCPG1 CCR4 CCR7 CD163 CD177 CD19 CD200 CD22 CD247 CD248 CD27 CD28 CD300H CD300LD CD300LF CD36 CD3E CD3G CD40LG CD5 CD55 CD58 CD59 CD6 CD63 CD7 CD79A CD82 CD8A CD8B CD96 CDA CDC25B CDC42BPG CDC42EP3 CDC50B CDH2 CDHR3 CDKN2D CDON CDR2 CEACAM1 CEACAM4 CEBPA CEBPB CEBPD CELSR1 CELSR2 CENPK CEP126 CEP72 CEP78 CES1 CFAP44 CFAP97 CFAP97D2 CHIC1 CHIT1 CHMP5 CHPT1 CIITA CIRSR CKAP4 CKLF CLDN9 CLEC1B CLEC4A CLEC4D CLEC4E CLEC5A CLEC6A CLIC1 CLIC5 CLTCL1 CLU CMTM2 CNIH4 CNKSR2 CNN3 CNR2 CNTNAP1 CNTNAP2 COBLL1 COL17A1 COL19A1 COL4A3 COL4A4 COL5A3 COL6A2 COL8A2 COL9A3 COLGALT2 COQ2 CORO2B COXFA4 CR1 CR2 CRACR2B CREG1 CRIP2 CRISP3 CRISPLD2 CSF2RA CSF3R CSGALNACT2 CST7 CSTA CTSD CTSF CTSL CUTC CUX2 CXCR1 CXCR3 CXCR5 CXCR6 CYB5R4 CYP1B1 CYP2U1 CYRIB CYSTM1 CYYR1 DAAM2 DACH1 DACT1 DBI DBNDD1 DCHS1 DDAH2 DDIAS DDR1 DDX3Y DEFA3 DEFA4 DENND11 DENND5B DGAT2 DGKE DGKK DHRS13 DHRS3 DHRS7 DHRS9 DIP2C DIPK1A DLC1 DNAH6 DNAJA1 DOCK10 DOCK3 DOCK9 DOK3 DPP4 DPY19L3 DRAM1 DRC8 DSC1 DSC2 DSE DTHD1 DTX3 DUSP1 DUSP8 DYNLT1 DYRK2 DYSF E2F2 E2F5 EBF1 EBF4 ECHDC3 EDAR EDARADD EEIG1 EIF1AY ELOVL4 EMILIN2 EML5 EML6 ENOSF1 ENPP5 ENTPD1 ENTPD7 EOMES EPHA4 EPHX2 EPPK1 ERLIN1 ESYT1 ETS1 ETS2 EVI2B EVL EXOC6 EXOSC4 EXPH5 EXT1 F12 F5 F8 FABP5 FAHD2B FAM110B FAM120C FAM151B FAM153A FAM161A FAM169A FAM171A1 FAM20A FAM241B FANCM FAR2 FBLN7 FBXL16 FBXL5 FBXO2 FBXO32 FCAR FCER1G FCER2 FCGBP FCGR1A FCGR2A FCMR FCRL2 FCRL3 FCRL5 FCRL6 FCRLA FES FFAR2 FGD4 FGF13 FGFR2 FGR FHIT FIGNL1 FKBP1A FKBP5 FKBP9 FLNB FLOT1 FLOT2 FLT3 FLT3LG FLT4 FLVCR2 FMNL3 FOLR3 FOSB FPR1 FPR2 FRAT2 FRMPD3 FSTL1 FSTL3 FUT7 FZD3 FZD5 G0S2 GABARAPL2 GABRR2 GADD45A GAL3ST4 GALNT12 GALNT14 GALNT2 GALNT3 GAMT GAPDH GAS7 GASK1B GATA3 GATM GBGT1 GBP4 GCA GCNT4 GCSAM GDF11 GDF7 GGH GGT1 GIMAP5 GIPR GJB6 GLB1L2 GLIPR2 GLRX GLS2 GLT1D1 GM2A GMFG GNG5 GNLY GOLGA6L9 GOLGA7B GOLGA8A GOLGA8B GPA33 GPAT3 GPER1 GPM6A GPR135 GPR141 GPR160 GPR174 GPR183 GPR27 GPR68 GPR84 GPRASP1 GPRASP3 GRAMD1A GRB10 GRINA GSE1 GSTM2 GSTM3 GSTO1 GTF2B GVQW3 GYG1 GZMM H1-2 H2AC6 H2AZ1 H2BC12 H2BC21 H2BC5 H2BC6 H2BC8 H3-3B H4C4 H4C5 H4C8 HABP4 HAT1 HAUS4 HCK HEATR9 HECTD2 HEG1 HGF HHEX HID1 HIP1 HIP1R HK3 HKDC1 HLA-DOA HLA-DQA1 HLA-DQA2 HLA-DRB5 HLF HLTF HMGB2 HMGB3 HMGN5 HNRNPH2 HOMER1 HOOK1 HOXB3 HP HPCAL4 HPGD HRH2 HS3ST1 HSD3B7 HSDL2 HSF5 HSP90AA1 HSPA1A HSPA6 HTATIP2 HTRA1 HYKK ICOS ICOSLG ID3 IDI1 IER3 IFFO2 IFITM2 IFITM3 IFNGR1 IFNGR2 IFNLR1 IGF2BP3 IGFBP3 IGFBP4 IGFBP7 IGSF6 IGSF9B IKZF2 IKZF3 IL10 IL12RB2 IL17RA IL18 IL18R1 IL18RAP IL1B IL1R1 IL1R2 IL1RN IL23A IL2RB IL4R IL5RA IL7R IMPA2 IMPDH1 INHBB INPP4B INSC INSL3 IRAG1 IRAK1BP1 IRAK3 IRF4 ISM1 ITGA4 ITGA6 ITGA7 ITGA9 ITGAM ITGAX ITGB8 ITK ITM2C ITPR3 JADE2 JDP2 JMY JPT1 JUNB KALRN KANK1 KAZN KCNA2 KCNA3 KCNE1 KCNG1 KCNH8 KCNJ15 KCNJ2 KCNK13 KCNMA1 KCNQ5 KDM5D KIAA1671 KIF19 KIF1B KIF3C KIF5C KIR2DL1 KIR2DS4 KIR3DL1 KIT KL KLF12 KLF8 KLHDC1 KLHL11 KLHL14 KLHL2 KLHL29 KLHL3 KLHL32 KLRC4 KLRK1 KPNA5 KREMEN1 KRT72 KRT73 LAMA2 LAMA5 LAMP3 LAMTOR5 LAPTM4A LARGE1 LARGE2 LAT LAT2 LAX1 LBH LCK LCN2 LDHA LDLRAD3 LDLRAP1 LDOC1 LEF1 LGALS1 LIG1 LILRA4 LILRA5 LILRA6 LILRB2 LILRB3 LILRB4 LILRB5 LIMK2 LIMS2 LIN7A LIPN LMNB1 LMO7 LOC122539214 LOC124903372 LOC124904411 LOC124906010 LOC728743 LOXHD1 LPCAT2 LRATD2 LRBA LRFN3 LRG1 LRIG1 LRMDA LRPAP1 LRRC4 LRRC70 LRRN1 LRRN3 LSMEM1 LSR LTA4H LTB4R LTF LTK LY9 LY96 LYRM1 LYVE1 LZTS3 MACROD2 MAFG MAGEE1 MAK MAL MAN1C1 MANSC1 MAOA MAP2K6 MAP3K20 MAP3K9 MAP9 MAPK14 MARCO MBLAC2 MBOAT2 MCC MCEMP1 MCF2L MCF2L2 MCOLN3 MCTP1 MCTP2 MDC1 MDN1 MEF2A MERTK METTL9 MFGE8 MGAM MGAM2 MGST1 MGST2 MICAL1 MICAL3 MICU3 MID2 MILR1 MKNK1 MLKL MLLT3 MMADHC MMP25 MMP8 MMP9 MNDA MORC4 MORN3 MPHOSPH9 MPP1 MPRIP MPZ MRNIP MROH6 MRPL51 MRTFB MS4A1 MS4A4A MS4A6A MSL3 MSRA MSRB1 MSRB2 MSRB3 MTARC1 MTF1 MTHFS MTR MTUS1 MTX1 MTX3 MXD3 MYBL1 MYBPC3 MYD88 MYL12A MYL12B MYL6 MYO10 MYO7A N4BP3 NAIP NAMPT NANS NAP1L3 NARF NATD1 NBEA NBPF15 NCALD NCAM1 NCAPD3 NCF2 NCF4 NCR3LG1 NDFIP2 NDUFA1 NDUFAF1 NDUFB3 NDUFS5 NECTIN2 NECTIN3 NELL2 NEMP1 NEXN NFATC2 NFE2 NFIL3 NIBAN1 NIBAN3 NIPA1 NIPSNAP3B NKD1 NLGN2 NLRC3 NLRC4 NLRP12 NME8 NMI NMT2 NMUR1 NOG NOL3 NOP10 NOS3 NOXRED1 NPAS2 NPAT NPR2 NPTXR NQO2 NR1D1 NR1D2 NR3C2 NRCAM NRN1 NSUN7 NT5DC4 NT5E NTN4 NTNG2 NTSR1 OAT OBSCN OLAH OLFM1 OLFM2 OLFM4 OLIG2 OLR1 OMG OPLAH OPRL1 ORM1 ORM2 OSBPL10 OSBPL1A OSCAR OSGIN1 OSM OSTF1 OTUD7A OXER1 OXNAD1 P2RX1 P2RY10 P2RY13 P3H4 P4HA2 PACSIN1 PADI2 PADI4 PAIP2B PALS2 PAQR6 PARM1 PARP15 PASK PATJ PAWR PAX5 PCDH9 PCED1B PCMT1 PCNX2 PCOLCE2 PCTP PDCD10 PDE1B PDE7B PDE9A PDGFB PDGFC PDLIM7 PDP2 PDSS1 PEAK3 PECR PEG10 PERP PFKFB2 PFKFB3 PFKFB4 PGD PGK1 PGLYRP1 PGM2 PGS1 PHC2 PHEX PHLDB2 PHLPP2 PHTF1 PID1 PIK3C2B PIK3IP1 PIM3 PITPNM2 PKIA PLA2G4A PLAAT5 PLAC8 PLAU PLB1 PLBD1 PLCG1 PLCH2 PLCXD2 PLD4 PLEKHA1 PLEKHA7 PLEKHB1 PLEKHG4 PLEKHG5 PLEKHH2 PLIN3 PLIN4 PLIN5 PLP2 PLPP3 PLSCR1 PLVAP PLXDC1 PLXNA1 PLXNA3 PLXNA4 PMEPA1 PNPLA1 PNPLA7 POMP POR POU2AF1 POU5F1 POU6F1 PPARG PPAT PPBP PPFIBP1 PPM1K PPM1M PPP1R16B PPP1R3B PPP1R3D PPP1R9A PPP2R3C PRAG1 PRCP PRDM11 PRDM5 PRKACB PRKCD PRKCQ PRKG2 PROK2 PROS1 PRR13 PRSS23 PRSS33 PRUNE2 PSTPIP2 PTCH1 PTEN PTGDR PTGDR2 PTGES PTGFR PTK6 PTPDC1 PTPN13 PTPN4 PTPRK PTPRM PTPRN2 PTPRS PTX3 PYGL QPCT QSOX1 RAB13 RAB20 RAB24 RAB27A RAB30 RAB31 RAB32 RAB3D RAB40B RAB5IF RADX RALB RALGAPA2 RAP1GAP RASGRF2 RASGRP1 RASGRP3 RASGRP4 RCAN3 RCVRN RDH13 RDH16 RETN RFX2 RFX7 RGL4 RGMB RGS18 RGS2 RHOBTB3 RHOG RHOU RIC3 RNASE2 RNASE3 RNF10 RNF144A RNF146 RNF149 RNF157 ROBO1 ROPN1L RORA RORC RPGRIP1L RPH3A RPL26L1 RPS4Y1 RRAGD RSPH9 RTKN2 RTN3 RTTN S100A11 S100A12 S100A6 S100A8 S100A9 S100P SACK1G SACS SALL2 SAMD12 SAMD3 SAMSN1 SARDH SAT1 SBK1 SCART1 SCML1 SCN1B SCN3A SCN9A SCPEP1 SDCBP SDHAF3 SDK2 SDR42E1 SEC62 SELENOM SELL SEMA4A SEMA4F SEMA5A SEMA6B SERINC2 SERPINA1 SERPINB1 SERPINB10 SERPINB2 SEZ6L SF3B6 SFMBT1 SFXN5 SGSM1 SH2D1B SH3GLB1 SH3PXD2B SH3YL1 SHISAL2A SHROOM4 SIDT1 SIGLEC11 SIGLEC16 SIGLEC6 SIGLEC8 SIGLEC9 SIPA1L2 SIRPB1 SIRPG SIT1 SKAP1 SKAP2 SLA SLAIN1 SLAMF1 SLC11A1 SLC12A9 SLC16A10 SLC16A3 SLC1A3 SLC22A17 SLC22A4 SLC25A23 SLC25A37 SLC25A42 SLC26A8 SLC28A3 SLC29A2 SLC2A14 SLC2A3 SLC30A4 SLC36A1 SLC37A3 SLC38A1 SLC38A11 SLC40A1 SLC41A1 SLC49A4 SLC4A10 SLC4A4 SLC4A7 SLC51A SLC5A9 SLC60A1 SLC7A6 SLC8A1 SLC9D1 SLFN12L SLFN5 SLPI SMAD1 SMAD3 SMARCD3 SMCO4 SMIM35 SMPD3 SMPDL3A SNED1 SNPH SNURF SNX25 SNX3 SOCS3 SORBS3 SORCS3 SORT1 SOX8 SPEF2 SPEG SPI1 SPIB SPINK8 SPOCK2 SPON1 SPTBN1 SQOR SRGN SRPK1 SSTR3 ST14 ST3GAL3 ST3GAL4 ST6GAL1 ST6GALNAC3 ST6GALNAC6 ST8SIA1 STAB1 STARD9 STAT4 STEAP1B STK3 STK32B STOM STRBP STXBP1 STXBP2 STXBP4 SULT1B1 SUSD4 SYDE2 SYN2 SYNGAP1 SYNPO SYTL2 TACSTD2 TAF4B TARBP1 TAS2R4 TASL TBC1D19 TBC1D3L TBC1D4 TBC1D8 TBKBP1 TBXAS1 TC2N TCEA3 TCF7 TCL1A TCN1 TCN2 TCTN2 TDRD9 TEF TENM1 TESPA1 TET1 TFPI TGFA TGFBR3 THEM4 THEMIS THNSL1 TIFAB TIGIT TIMM8B TIMP1 TJP3 TLE2 TLR2 TLR3 TLR4 TLR5 TMA7 TMEM119 TMEM120A TMEM144 TMEM14A TMEM204 TMEM25 TMEM255A TMEM260 TMEM263 TMEM59 TMEM67 TMEM88 TMIGD2 TMIGD3 TMSB4Y TMT1B TMTC1 TNFAIP6 TNFRSF13B TNFRSF13C TNFRSF25 TNFSF10 TNFSF13B TNIK TNK1 TNNI2 TOX TP53I11 TP53I3 TPD52 TPH1 TPST1 TRABD2A TRAF4 TRAF5 TRIB2 TRIM2 TRIM25 TRIM7 TRIM9 TRIQK TRPC1 TRPM2 TSEN34 TSHZ2 TSHZ3 TSPAN13 TSPAN18 TSPO TSPYL2 TTC24 TTC28 TTC3 TTC39B TTN TUBA1A TUBB4A TXK TXN UBAP1 UBASH3A UBE2D1 UBE2J1 UBL5 UBTD1 UBXN2B UGCG UGT8 UPB1 UPP1 UQCRB URB1 USB1 USP11 USP13 USP36 USP44 USP45 USP51 USP53 USP54 USP9Y UTP20 UTY VAPA VASP VIM VNN1 VNN2 VPREB3 VPS13A VPS9D1 VSIG1 VSIG4 VSIR VSTM1 WASF1 WDFY3 WDR27 WEE1 WHRN WIPI1 WNT10A WNT7A WSB1 XCR1 XKR3 XKRX XRCC4 YIPF1 ZAP70 ZBTB10 ZBTB25 ZC3H12B ZC3H12D ZCCHC18 ZDBF2 ZDHHC11B ZDHHC19 ZDHHC23 ZFY ZFYVE9 ZIK1 ZKSCAN8 ZMAT2 ZMYND11 ZNF10 ZNF135 ZNF154 ZNF275 ZNF280B ZNF285 ZNF286A ZNF354C ZNF365 ZNF382 ZNF391 ZNF404 ZNF438 ZNF467 ZNF469 ZNF483 ZNF512B ZNF519 ZNF528 ZNF540 ZNF548 ZNF549 ZNF550 ZNF551 ZNF573 ZNF578 ZNF599 ZNF607 ZNF608 ZNF610 ZNF618 ZNF662 ZNF677 ZNF681 ZNF711 ZNF793 ZNF827 ZNF831 ZNF835 ZNF850 ZNF860 ZNF891 ZSWIM5

Column: pone.0349692.s002.xlsx-DEG_sig_SAP_vs_MAP-Gene
Genes (106): ADAMTS2 AKAP12 AMPH ANKRD22 ANXA3 AP3B2 ARG1 ATP2C2 ATP9A BCL2A1 BMX BPI C1QA C1QB C1QC CA1 CACNG8 CCN3 CD177 CDH2 CEACAM1 CEACAM6 CES1 CLEC4C CLEC4D CLEC5A CLU COL17A1 CPA3 CRISP3 CST7 CYSTM1 CYYR1 DACT1 DLC1 EDAR EIF1AY ENTPD7 FAM153A FAM20A FCGBP FCGR1A FGF13 GADD45A GALNT14 GPER1 GPR84 GRAMD1C GYG1 HDC HP HPGD IL10 IL1R2 ITGA7 ITGB8 KCNH8 KCNMA1 KDM5D LCN2 LILRA5 LRRC70 LRRN3 LTF MCEMP1 MMP8 MMP9 MS4A2 MS4A4A MYO10 NELL2 NKD1 NOG OLAH OLFM4 PCOLCE2 PFKFB2 PFKFB3 PPARG PTGFR RCVRN RETN RNASE2 RNF182 RPS4Y1 S100A12 S100A8 S100A9 SEMA6B SERPINB10 SH3PXD2B SLC1A3 SLC51A SMPDL3A SOCS3 SORCS3 STOM TCN1 TDRD9 TLR5 TMT1B TMTC1 UTY VSIG4 ZDHHC11B ZDHHC19
